Paper: PMC9584034 (part 2 of 2)
Gene lists read by software from the paper's tables and supplementary files (Rummagene). Names were converted to human gene symbols, whatever the organism studied; row order is not kept.

Column: mmc4.xlsx-Microglia-ISG15
Caption: this, we found 197,826 scATAC marker peaks enriched in a cell-type-specific manner (Figure 2C; **Data S3**)  Data S3. Bed format of scATAC marker peaks and nearest genes by cell type, related to Figure 2
Genes (2317): A2M ABCA1 ABCA6 ABCB9 ABCC4 ABHD12 ABHD2 ABI3 ABR ACCS ACKR2 ACKR3 ACOT11 ACRBP ACSF2 ACSF3 ACSL1 ACSL5 ACSS1 ACTA2 ACTB ACTL10 ACTL7B ACTL9 ACTR3 ADA ADAD2 ADAM12 ADAM17 ADAM19 ADAM28 ADAM8 ADAMTS1 ADAMTS10 ADAMTS4 ADAMTS6 ADAMTSL4 ADAP1 ADAP2 ADCY10 ADCY4 ADCY7 ADCY9 ADGRA2 ADGRE2 ADGRE3 ADGRE5 ADGRG1 ADGRG6 ADGRV1 ADORA2B ADORA3 ADPRH ADRA1D ADRB1 ADRB2 ADSS1 ADTRP AFG2B AFMID AGBL3 AGO2 AGPAT4 AGRP AHDC1 AHNAK AHRR AK1 AK2 AKAP13 AKIP1 AKIRIN2 AKR1A1 AKR1E2 AKT1 AKT3 ALDH1A2 ALDH1A3 ALDH2 ALDH3A1 ALDH3B1 ALK ALKBH1 ALOX5 ALOX5AP ALPK2 ALS2CL AMOTL1 AMPD2 AMPD3 AMZ2 ANK3 ANKH ANKMY1 ANKRD10 ANKRD11 ANKRD33 ANKRD44 ANKRD55 ANKRD66 ANO6 ANOS1 ANTXR1 ANXA2 ANXA5 AOAH AP1M1 AP5B1 APBB1IP APBB3 APCDD1 APLP2 APMAP APOBEC3A_B APOBEC3B APOBEC3F APOBEC3G APOC1 APOC4 APOE APOL3 AQP10 AQP9 ARAP1 ARAP3 ARFIP1 ARHGAP12 ARHGAP15 ARHGAP18 ARHGAP22 ARHGAP24 ARHGAP25 ARHGAP26 ARHGAP27 ARHGAP30 ARHGAP31 ARHGAP45 ARHGEF10L ARHGEF2 ARHGEF3 ARHGEF40 ARHGEF7 ARID1B ARID3A ARID5A ARID5B ARL11 ARL4C ARL8B ARMC2 ARMC9 ARMCX3 ARMH1 ARPC1A ARPC1B ARRB1 ARRDC2 ARSD ARSG ART3 ASAH1 ASAP1 ASCC2 ASCL2 ASF1B ASGR2 ATF3 ATF6 ATG16L1 ATG16L2 ATG5 ATG7 ATP13A3 ATP1B3 ATP2B4 ATP2C1 ATP5PO ATP6V0A1 ATP6V1B2 ATP6V1E2 ATP8B2 ATP8B4 ATRIP ATXN1 ATXN7L1 AVPI1 AXL AZIN1 B3GNT2 B3GNT5 B4GALNT3 B4GALNT4 B4GALT1 BABAM2 BACE2 BACH1 BASP1 BATF3 BCAR1 BCAR3 BCAS1 BCAS3 BCAT1 BCKDHA BCKDK BCL2 BCL2A1 BCL2L14 BCL3 BEGAIN BEST1 BHLHA9 BHLHE40 BICD1 BIN1 BIN3 BIRC3 BIRC6 BLNK BMERB1 BMF BMI1 BMP6 BNC2 BNIP3L BOC BOLA2 BORCS5 BST2 BTBD19 BTG3 BTN2A1 BTN2A2 C10orf105 C11orf87 C17orf107 C17orf67 C1QA C1QB C1QC C1QTNF6 C1orf116 C1orf162 C1orf167 C2CD3 C2orf76 C3 C3AR1 C3orf18 C5AR1 C5AR2 C6orf62 C9 C9orf72 CA5A CACNA1D CACNA2D2 CACNA2D4 CACUL1 CALD1 CALML4 CAMK1D CAPG CAPN12 CAPN14 CAPN8 CAPZB CARD10 CARD11 CARD18 CARD19 CARD8 CARHSP1 CARS1 CARS2 CASP10 CASP8 CASR CAST CASTOR1 CATIP CBFA2T3 CBS CBX4 CCDC12 CCDC149 CCDC38 CCDC40 CCDC57 CCDC69 CCDC80 CCDC88C CCDC9B CCL2 CCL20 CCL22 CCL3 CCL3L1 CCL3L3 CCL4L1 CCL4L2 CCN4 CCND1 CCND2 CCNG2 CCNJL CCNL1 CCR1 CCR2 CCR3 CCR6 CCRL2 CD14 CD163 CD164 CD180 CD1C CD28 CD300A CD300C CD300LB CD300LD CD302 CD40 CD44 CD5 CD53 CD55 CD58 CD68 CD69 CD7 CD72 CD74 CD81 CD82 CD83 CD84 CD86 CD9 CD93 CDC37 CDC42EP1 CDC42EP3 CDCA7 CDCP1 CDH13 CDH18 CDH23 CDK19 CDK2AP1 CDK6 CDKL3 CDKN1A CDKN2A CDON CDV3 CEBPA CEBPB CEBPD CEBPG CELF2 CEMIP2 CENPA CENPM CENPW CEP152 CEP295NL CEP41 CEP68 CERK CERS6 CES1 CETP CFAP144 CFAP161 CFAP74 CFL1 CFLAR CGAS CGNL1 CH25H CHAF1A CHCHD6 CHD1 CHD7 CHI3L2 CHMP4A CHN2 CHRDL2 CHRNA1 CHRNA6 CHRNB1 CHRNE CHST11 CHST15 CHST6 CHSY1 CHSY3 CIBAR2 CIDEB CIDEC CIITA CIMAP1B CIMAP1C CITED4 CLCA2 CLDN1 CLDN4 CLEC16A CLEC19A CLEC2B CLEC6A CLEC7A CLHC1 CLIC1 CLIC4 CLN3 CLN6 CLN8 CMIP CMKLR1 CMTM3 CMTM6 CMTM7 CNDP2 CNKSR3 COG3 COL11A2 COL15A1 COL21A1 COL22A1 COL27A1 COL4A2 COL5A1 COL6A3 COL8A2 COL9A3 COLEC12 COLGALT2 COMMD3 COMMD3-BMI1 COPG1 CORO1A CORO1C COTL1 COXFA4L2 COXFA4L3 CP CPAMD8 CPM CPNE4 CPNE8 CPNE9 CPQ CPSF4L CPVL CRACDL CRB2 CREB3L1 CREB5 CREBBP CREBL2 CREG1 CRELD2 CREM CRIP2 CRTC1 CRYAA CRYGN CRYGS CSF1R CSF2RB CSF3R CSGALNACT1 CSK CSNK1D CSNK1E CSNK1G3 CSRNP1 CSRP1 CST7 CSTB CTBP2 CTDP1 CTDSP2 CTF1 CTIF CTLA4 CTNNB1 CTNND1 CTSB CTSD CTSE CTSL CTSZ CTTNBP2 CTTNBP2NL CUX1 CWF19L1 CX3CR1 CXCL12 CXCL16 CXCL8 CXCR4 CXCR5 CYB5B CYBA CYBRD1 CYFIP1 CYP2R1 CYREN CYRIA CYRIB CYSLTR2 CYTH1 CYTH4 CYTIP DAB2 DAB2IP DACT1 DAGLB DAPK1 DAZAP1 DBI DCAF5 DCP1A DCTN4 DDB2 DDX6 DEDD2 DEGS1 DENND11 DENND2D DENND3 DENND4B DENR DEXI DGKG DHRS3 DHRS7 DHX40 DHX57 DIO1 DIS3L2 DISC1 DKKL1 DLG2 DLGAP1 DMXL2 DNAAF9 DNAH17 DNAJB12 DNAJB6 DNAJC15 DNAJC5B DNASE1L1 DNER DNM2 DNM3 DNMT3A DOCK10 DOCK11 DOCK4 DOCK5 DOCK8 DOCK9 DOK1 DOK3 DPYS DPYSL2 DRAM1 DRC10 DRC8 DRD3 DSC2 DSCAM DSE DTNA DTX1 DTX2 DUSP1 DUSP12 DUSP2 DUSP3 DUSP4 DUSP6 DYM DYNC1H1 ECHDC3 EDA EDDM3A EED EEIG1 EEPD1 EFNB2 EFR3A EGLN3 EGR2 EHBP1L1 EHD4 EID2 EIF2D EIF4A2 ELAVL1 ELF1 ELF2 ELK3 ELL ELL2 ELMO1 ELOVL1 EMP1 EMP2 ENAH ENG ENPP7 ENSA ENTPD1 EPB41L1 EPB41L2 EPB41L3 EPC1 EPDR1 EPHA2 EPHB1 EPHB2 EPHB4 EPHB6 EPHX3 EPN2 EPS15L1 ERC2 ERCC1 ERGIC1 ERI1 ERICH1 ERLIN2 ERVMER34-1 ESM1 ESR1 ETV1 ETV5 ETV6 EVI2A EVI2B EVL EXD3 EXOC3 EYA2 F11R FAM107B FAM110B FAM114A1 FAM120A FAM135B FAM13A FAM174B FAM177B FAM178B FAM184B FAM187B FAM20A FAM234B FAM53B FAM78A FAM78B FAM89B FAR2 FARS2 FAS FASLG FBP1 FBRSL1 FBXO33 FBXW10B FCAMR FCER1G FCGR2A FCGRT FCHSD2 FCN1 FCRLB FECH FEM1A FFAR2 FFAR3 FGD2 FGD3 FGD4 FGF11 FGFRL1 FGGY FGR FHAD1 FHL3 FHOD1 FKBP15 FKBP5 FKBP6 FLI1 FLRT2 FLT1 FLVCR2 FMNL1 FMNL2 FMNL3 FMOD FNBP1 FNDC3B FOCAD FOS FOSL2 FOXD2 FOXJ2 FOXK1 FOXK2 FOXN2 FOXN3 FOXP1 FOXP2 FOXP4 FPR1 FPR2 FPR3 FRMD4A FRMD4B FRMD8 FTH1 FXYD1 FXYD6 FXYD6-FXYD2 FYB1 FZD2 FZD7 GAB2 GADD45B GADD45G GALNT10 GALNTL5 GALR1 GARIN4 GARNL3 GARRE1 GAS1 GAS2L1 GAS7 GASK1B GATAD2B GBGT1 GBP1 GBP2 GCAT GCFC2 GDE1 GDF15 GDPD1 GFOD1 GGA1 GGA2 GGTLC2 GIMAP8 GINS3 GINS4 GLDN GLI3 GLIPR1 GLIPR2 GLRX GLUL GM2A GMFG GMPR GNA12 GNA13 GNA15 GNAI2 GNAQ GNAS GNAT2 GNB2 GNB4 GNG2 GNG7 GNGT2 GNLY GOLPH3 GPAT3 GPCPD1 GPD2 GPNMB GPR108 GPR132 GPR157 GPR161 GPR65 GPRC5A GPRC5C GPRIN3 GPX1 GPX3 GPX4 GPX7 GRAMD4 GRB2 GRIN2C GRK2 GRK4 GRK5 GRK6 GRN GSAP GSDMA GSDMD GSDME GSG1 GSTK1 GSTM5 GTPBP2 GYPC GYS1 GZF1 GZMB H1-3 H1-5 H2AC11 H2AC12 H2AC13 H2AC14 H2AC15 H2AC16 H2AC17 H2AC25 H2AC7 H2AC8 H2BC12 H2BC13 H2BC14 H2BC15 H2BC17 H2BC18 H2BC26 H2BC5 H2BC9 H3-3B H3C10 H3C12 H3C13 H3C4 H3C6 H3C7 H4C12 H4C13 H4C5 H4C9 HAAO HACD4 HAMP HAVCR2 HBEGF HCAR2 HCFC1R1 HCK HCST HDAC4 HEATR3 HECW1 HECW2 HEMK1 HENMT1 HERPUD1 HES1 HHEX HIBADH HIC1 HIGD1A HINT1 HIP1 HIPK2 HIVEP2 HIVEP3 HK2 HLA-A HLA-DMA HLA-DMB HLA-DOA HLA-DPA1 HLA-DPB1 HLA-DQA1 HLA-DQB1 HLA-DQB2 HLA-DRA HLA-DRB1 HLA-DRB5 HLA-E HLA-F HLX HMOX1 HMOX2 HNRNPA3 HNRNPM HOMER3 HOOK2 HOPX HPCAL1 HPS1 HPS3 HS3ST1 HS3ST3A1 HS6ST1 HSD17B11 HSF2BP HSPB7 HVCN1 ICAM1 ICAM5 ICOS ID3 IER2 IER3 IER5L IFI16 IFI30 IFITM1 IFITM2 IFITM3 IFNAR2 IFNGR1 IFNGR2 IFNLR1 IFT122 IGF2R IGLON5 IGSF21 IHO1 IKBIP IKBKE IKZF1 IL10 IL10RA IL10RB IL12RB1 IL13RA1 IL15 IL15RA IL16 IL17RA IL19 IL1A IL1B IL1R1 IL1R2 IL1RAP IL1RN IL2RA IL2RB IL3 IL36R IL38 IL40 IL4I1 IL4R IL6R ILDR1 IMPA2 INF2 INPP4A INPP4B INPP5A INPP5D INPP5F INSIG1 INSR INTS1 IPCEF1 IQCE IQGAP3 IQSEC1 IRAG2 IRAK1 IRAK2 IRAK3 IRF2 IRF5 IRF6 IRF8 IRGC IRX3 ISG15 ISG20 ITGA6 ITGAM ITGAX ITGB2 ITGB3 ITGB4 ITPK1 ITPKB ITPR1 ITPR2 ITPRIP ITPRIPL2 ITSN1 JAK1 JAKMIP1 JAML JARID2 JAZF1 JSRP1 KAT8 KAZALD1 KBTBD12 KCNAB2 KCNE3 KCNIP1 KCNJ2 KCNJ5 KCNJ6 KCNK13 KCNN3 KCNQ1 KCNQ4 KCTD12 KCTD15 KCTD17 KDM2B KDM4B KHDRBS2 KIAA0232 KIAA0513 KIAA0930 KIF26A KIF3C KIF5B KIFBP KLF11 KLF2 KLF3 KLF4 KLF6 KLF9 KLHDC7B KLHL3 KLHL5 KLHL6 KLLN KMO KMT5B KNSTRN KNTC1 KRABD1 KRT16 KRT36 KRT80 KSR1 KYNU LAIR1 LAMA2 LAMA5 LAPTM5 LARS2 LATS2 LBR LCP2 LDLRAD3 LDLRAD4 LFNG LGALS1 LGALS2 LGALS3 LGALS9 LGI4 LGMN LHFPL2 LHPP LHX2 LIF LILRA2 LILRB2 LIMD1 LIMD2 LIMK1 LIMS1 LIN52 LIPA LIPH LIPM LIPN LITAF LLGL2 LMNA LMNTD1 LMO2 LMX1B LOC102724594 LOC102724652 LOC728743 LONRF3 LOXL3 LPAR1 LPAR3 LPAR5 LPAR6 LPCAT1 LPCAT2 LPL LPO LPP LRATD2 LRMDA LRRC2 LRRC20 LRRC25 LRRC27 LRRC28 LRRC32 LRRC74A LRRC8A LRRFIP1 LRRK1 LRRK2 LSAMP LSM4 LSP1 LTB4R LTB4R2 LTBP2 LTBP4 LTBR LY75 LY75-CD302 LY86 LY9 LY96 LYL1 LYN LYRM7 LYST M1AP MACC1 MAD1L1 MAEA MAF MAFB MAFF MALRD1 MALT1 MAML1 MAML3 MAN1A1 MAN1C1 MAN2A1 MAN2A2 MAP1S MAP2 MAP2K2 MAP2K3 MAP3K13 MAP3K14 MAP3K2 MAP3K21 MAP3K3 MAP3K7CL MAP3K8 MAP6 MAPK1 MAPK4 MAPKAP1 MARK2 MAST3 MAST4 MB MB21D2 MBNL2 MBP MCF2L2 MCFD2 MCM5 MDP1 ME1 ME3 MED12L MED13L MED26 MED29 MED4 MEF2A MEF2C MEPE MERTK METRNL MFHAS1 MFNG MFSD1 MFSD12 MFSD2A MGAM MGAT1 MGAT4A MGLL MGST2 MICA MICAL3 MIDN MIF4GD MIGA2 MILR1 MINK1 MLLT1 MLPH MLXIPL MMD MMP13 MMP19 MMP9 MN1 MNDA MNT MOB1A MOB1B MORN3 MOV10 MPEG1 MPRIP MPZL3 MR1 MRC1 MREG MRPS18A MS4A14 MS4A4A MS4A6E MS4A7 MSR1 MSX2 MT1A MT1F MTA3 MTCL2 MTHFD1L MTHFR MTHFS MTSS1 MTURN MUC2 MVB12A MVB12B MX1 MX2 MXI1 MYADM MYBPC2 MYC MYEOV MYH9 MYL10 MYL4 MYLIP MYLK4 MYO15A MYO1C MYO1D MYO1E MYO1F MYO1G MYO5C MYO7A MYO9B MYOF MYOM1 MYOZ2 N4BP1 N4BP2L1 NAA15 NABP1 NAGK NAIF1 NALF1 NAMPT NANOS3 NAV1 NAV2 NBR1 NCAM1 NCAPG2 NCAPH NCF2 NCF4 NCKAP1L NCKAP5 NCKAP5L NCMAP NCOR2 NDUFA12 NDUFAF6 NDUFS8 NECAB3 NEDD4L NEDD9 NEK1 NEK6 NENF NET1 NEU4 NEURL3 NF1 NFAM1 NFAT5 NFATC1 NFATC2 NFE2L2 NFIC NFIL3 NFIX NFKBIA NFKBIL1 NHSL1 NIBAN2 NINJ1 NINJ2 NIPSNAP3B NKD1 NKX2-6 NKX6-3 NLGN1 NLRP1 NLRP12 NLRP3 NLRP6 NMI NMNAT1 NMRAL1 NMUR1 NOD1 NOD2 NODAL NOL3 NOL4L NOSIP NOTCH1 NOTUM NOX3 NPIPA1 NQO2 NR1H2 NR3C1 NRP1 NRP2 NRROS NRXN2 NSMCE1 NSMCE2 NSMF NT5C2 NTN5 NTRK3 NUAK1 NUAK2 NUBP1 NUDT1 NUDT3 NUMA1 NUP42 NUP62 NUP85 NUPR1 NVL NWD1 NYAP2 OAF OAT ODAD3 ODF2L OGFRL1 OLA1 OLFM2 OLFML1 OLFML2B OLR1 ONECUT1 OPLAH OPTC OR10P1 OR13C2 ORAI3 OSBPL10 OSBPL11 OSBPL1A OSBPL3 OSBPL8 OSCAR OSGIN1 OSM OSTN OTULINL OVOL1 OXSR1 P2RX4 P2RX7 P2RY12 P2RY6 PABPC1L PACRG PACS2 PACSIN2 PADI1 PADI2 PAG1 PALD1 PALM2AKAP2 PAPOLG PAQR8 PARP10 PARP14 PARP8 PARVB PARVG PAX6 PAX7 PAX8 PCDH8 PCED1B PCNX1 PCNX2 PCNX4 PCSK5 PCSK6 PCYT1A PDCD1 PDCD1LG2 PDE1B PDE2A PDE3B PDE4A PDE4B PDE8A PDGFA PDGFB PDGFC PDGFRB PDK3 PDK4 PDPN PEAK1 PEBP4 PECAM1 PEPD PER1 PFKFB3 PGD PGGHG PGPEP1 PGS1 PHACTR1 PHACTR3 PHF20 PHF20L1 PHKB PHLDA2 PHLDB3 PI16 PI4K2A PIAS1 PIGC PIGX PIK3AP1 PIK3CG PIK3R1 PIK3R2 PIK3R5 PIK3R6 PILRA PIM1 PIM3 PIPOX PITPNA PITRM1 PKD2L1 PLA2G2F PLA2G4A PLA2G6 PLAAT4 PLAGL1 PLAUR PLB1 PLBD1 PLCB2 PLCD1 PLCG2 PLD3 PLEC PLEK PLEKHA2 PLEKHA6 PLEKHA7 PLEKHG1 PLEKHG6 PLEKHG7 PLEKHO1 PLEKHO2 PLIN2 PLIN3 PLSCR1 PLTP PLXDC2 PLXNB2 PLXNC1 PLXND1 PMAIP1 PMEPA1 PMFBP1 PMP2 PNKD PNPLA6 PNPT1 PNRC1 PNRC2 POLA2 POLD1 POLD3 POLR1A POLR2F POLR3GL POMP POR POU2F2 POU5F1 PPARD PPARG PPCDC PPM1F PPM1H PPM1J PPM1M PPP1CB PPP1R15A PPP1R16A PPP1R21 PPP1R3G PPP2R5C PRDM1 PRDM10 PREP PREX1 PRKAG2 PRKAR1A PRKAR1B PRKCE PRKCH PRKCQ PRKCZ PRKD2 PRKRIP1 PRKX PRMT2IP PROC PRPS1 PRPSAP1 PRR5 PRR5-ARHGAP8 PRR5L PRSS56 PRTFDC1 PRX PRXL2A PRXL2B PSAP PSEN2 PSMA1 PSMA6 PSMC4 PSPH PSTPIP1 PSTPIP2 PTEN PTGER4 PTGES PTK2B PTP4A2 PTPA PTPN1 PTPN22 PTPN6 PTPN7 PTPRC PTPRE PTPRG PTPRJ PTPRT PUS10 PXDC1 PXT1 PYGL PYGM QKI QPRT QRICH2 RAB10 RAB11FIP1 RAB20 RAB22A RAB27A RAB31 RAB32 RAB37 RAB3D RAB40C RAB4A RABGGTA RABL6 RAC2 RAD51B RAD51D RAET1L RAF1 RALGDS RAMP1 RANBP3 RAP1GAP2 RAP2B RAPGEF1 RAPGEF2 RARA RASA3 RASAL1 RASGEF1B RASGEF1C RASGRF1 RASGRF2 RASGRP3 RASSF1 RASSF2 RASSF3 RASSF4 RASSF5 RB1 RBBP8 RBFOX1 RBFOX2 RBM47 RBMS1 RBPJ RCAN1 RCBTB2 RCN3 RCSD1 REC8 RECK REEP3 REEP4 REL RELB RELT REV3L RFFL RFT1 RFX1 RFX2 RFX3 RGCC RGL1 RGL3 RGMA RGS1 RGS10 RGS12 RGS3 RHBDF2 RHEX RHNO1 RHOB RHOBTB3 RHOC RHOF RHOQ RHOT1 RHOU RIC1 RILPL2 RIN2 RIN3 RIPK2 RIT2 RMI2 RNASE1 RNASE4 RNASET2 RNF122 RNF135 RNF144B RNF157 RNF166 RNF19B RNF216 RNPEPL1 RPA2 RPGRIP1 RPH3AL RPL10 RPL3 RPS16 RPS6KA1 RPS6KA2 RPS9 RPTN RPUSD4 RREB1 RRM2 RRP12 RTEL1 RUBCN RUBCNL RUFY4 RUNX1 RUNX2 RUNX3 RUVBL1 RXRA RYBP RYR1 S100A11 S100A2 S100A4 S100A6 S1PR1 SAFB SAMD4A SAP30BP SAT1 SBNO2 SCAMP4 SCARB1 SCARF1 SCD SCIMP SCIN SCLT1 SCN4B SCN8A SCNN1A SCRG1 SDC1 SDC3 SDCBP2 SDCCAG8 SDE2 SDS SDSL SEC14L1 SEC16B SEC22B SECTM1 SEL1L2 SEL1L3 SELPLG SEMA3A SEMA4A SEMA4B SEMA4D SEMA7A SERINC5 SERPINA1 SERPINE1 SERPINH1 SERTAD1 SERTAD2 SERTAD3 SEZ6 SFTA2 SFTPD SGCG SGK1 SGSH SH2B3 SH2D4A SH3BP2 SH3BP4 SH3BP5 SH3GLB1 SH3PXD2B SH3RF1 SH3RF3 SH3TC1 SHB SHC2 SHC3 SHISA5 SHISAL2A SHMT2 SIAE SIAH2 SIDT1 SIDT2 SIGLEC12 SIGLEC5 SIGLEC7 SIGLEC8 SIGLEC9 SIPA1 SIPA1L1 SIPA1L2 SIPA1L3 SIRPA SIRPB2 SKI SKOR1 SLA SLAMF6 SLC11A1 SLC11A2 SLC12A3 SLC12A4 SLC12A8 SLC15A2 SLC15A3 SLC15A4 SLC16A3 SLC17A9 SLC18A1 SLC1A3 SLC1A4 SLC1A5 SLC20A1 SLC22A23 SLC24A3 SLC25A19 SLC25A29 SLC25A3 SLC25A37 SLC25A45 SLC26A11 SLC27A3 SLC29A1 SLC29A3 SLC2A3 SLC2A5 SLC2A8 SLC2A9 SLC30A1 SLC35B4 SLC35F2 SLC35F6 SLC37A1 SLC37A2 SLC37A3 SLC38A10 SLC38A12 SLC39A14 SLC3A2 SLC43A2 SLC43A3 SLC47A1 SLC4A1 SLC51A SLC67A1 SLC6A11 SLC6A7 SLC7A10 SLC7A11 SLC7A5 SLC7A7 SLC8A1 SLC9A1 SLC9A5 SLC9A9 SLCO2B1 SLCO4A1 SLFN11 SLFN12 SLX1A SLX4IP SLX9 SMAD3 SMAD6 SMAD7 SMAP2 SMARCD3 SMCHD1 SMCO4 SMG6 SMG7 SMIM1 SMIM13 SMIM20 SMIM3 SMIM35 SMIM7 SMOX SMPD3 SMTN SMYD3 SNAI3 SNCA SNED1 SNRNP35 SNX10 SNX18 SNX20 SNX27 SNX8 SNX9 SOBP SOCS3 SORBS1 SORBS3 SORCS1 SORCS2 SORL1 SORT1 SOX8 SP1 SP100 SP3 SPA17 SPACA6 SPATA13 SPATA20 SPATC1 SPATS1 SPECC1 SPEN SPG7 SPHK1 SPI1 SPIB SPIDR SPINK1 SPINK4 SPN SPNS2 SPON1 SPPL2B SPRY1 SPRY2 SPSB1 SPTLC2 SPTLC3 SQOR SRC SRGAP1 SRGAP2C SRGAP3 SRGN SRRM1 SSBP4 SSH1 SSH2 SSPN SSTR4 ST14 ST18 ST20-MTHFS ST3GAL1 ST3GAL2 ST6GAL1 ST8SIA4 STAB1 STAC2 STAMBPL1 STARD13 STAT6 STEAP3 STK10 STK17B STK35 STK4 STON2 STOX2 STPG4 STRN4 STX11 STX1B STX4 SUGP2 SULF2 SULT1A4 SULT1C4 SUMF1 SUPV3L1 SUSD1 SVIL SVOP SWAP70 SYF2 SYK SYN2 SYN3 SYNDIG1 SYNE1 SYNGR2 SYNJ2 SYNPO SYP SYS1 SYT11 SYT17 SYTL3 SYVN1 TAB2 TACC1 TAF12 TAFA5 TAGAP TAGLN2 TAL1 TAMALIN TANC1 TANGO2 TANK TAPBPL TBC1D1 TBC1D14 TBC1D2 TBC1D22A TBC1D24 TBC1D2B TBC1D30 TBC1D3H TBC1D7-LOC100130357 TBC1D8 TBC1D9 TBX3 TBXAS1 TCEA3 TCF7L2 TCIRG1 TCTN1 TDRD15 TECPR2 TENM4 TENT5C TET3 TEX14 TEX2 TFEB TG TGFB1 TGFB1I1 TGFB2 TGFBR2 TGIF1 TGM2 TGM3 TGS1 THADA THBD THEMIS2 THNSL2 TIAM1 TICAM1 TIFAB TIMP2 TIPE1 TK1 TK2 TKT TLE3 TLK2 TLN2 TLR1 TLR10 TLR3 TLR4 TLR5 TLR6 TM4SF20 TM4SF5 TM6SF1 TM9SF1 TM9SF4 TMBIM1 TMC1 TMC4 TMC6 TMC8 TMCC2 TMCC3 TMED10 TMED8 TMEM106A TMEM106B TMEM109 TMEM119 TMEM123 TMEM131L TMEM140 TMEM144 TMEM170B TMEM184B TMEM205 TMEM230 TMEM232 TMEM268 TMEM270 TMEM39B TMEM43 TMEM50B TMEM51 TMEM52B TMEM71 TMEM91 TMIGD3 TMOD1 TMPRSS4 TMSB10 TMSB4X TMT1A TMT1B TNC TNFAIP2 TNFAIP8 TNFRSF10B TNFRSF10D TNFRSF12A TNFRSF13B TNFRSF13C TNFRSF14 TNFRSF1A TNFRSF1B TNFRSF21 TNFRSF8 TNFSF10 TNFSF12-TNFSF13 TNFSF13 TNFSF13B TNFSF18 TNFSF4 TNFSF8 TNFSF9 TNIP3 TNK2 TNNI2 TNRC18 TNS1 TNS3 TOGARAM2 TOM1 TOMM20 TOP1 TP53I11 TP73 TPCN1 TPCN2 TPD52L2 TPK1 TPM1 TPPP3 TPRG1 TPST2 TPTEP2-CSNK1E TRABD TRABD2A TRABD2B TRAF1 TRAF3IP3 TRAK1 TREM1 TREML2 TREX1 TRH TRIB1 TRIB3 TRIM16 TRIM22 TRIM27 TRIM38 TRIM47 TRIM5 TRIM56 TRIM69 TRIO TRIOBP TRIP6 TRIT1 TRPM2 TRPM3 TRPS1 TRPV4 TSC22D3 TSC22D4 TSHZ3 TSNARE1 TSNAX TSPAN14 TSPAN15 TSPAN16 TSPAN4 TSPAN7 TTC38 TTC39B TTC7A TTC7B TTLL5 TTLL9 TTYH1 TTYH2 TTYH3 TUBA1C TUBB4A TUBGCP2 TULP3 TXLNB TXN2 TXNIP TXNRD2 TYK2 TYROBP U2AF1 UBAC2 UBALD2 UBASH3B UBC UBE2D2 UBE2E2 UBTD1 UBXN11 UBXN2B ULBP1 ULBP2 UMODL1 UNC5B UNC93B1 UNG UPF1 UPF2 UPK3A USP3 USP32 USP4 USP6 USPL1 UST UTRN VAMP1 VAPA VAV1 VAV2 VCAN VEGFA VENTX VILL VIM VMP1 VNN1 VPS13D VPS37C VRK3 VSIR VWF WARS1 WBP1L WBP2 WDR5 WDR82 WDR91 WFS1 WIPI2 WNT5B WSCD1 WWOX WWTR1 XCR1 XG XIRP1 XKR6 XPNPEP2 XPO6 XRCC1 XRCC4 XXYLT1 XYLT1 YAP1 YWHAB YWHAE ZBTB16 ZBTB20 ZBTB38 ZBTB46 ZC3H12C ZC3H12D ZC3H18 ZC3H3 ZC3HAV1 ZCCHC24 ZDHHC1 ZDHHC19 ZDHHC7 ZEB2 ZFHX3 ZFP36 ZFP36L1 ZFP36L2 ZMIZ1 ZMYND10 ZMYND8 ZNF114 ZNF124 ZNF217 ZNF267 ZNF385C ZNF395 ZNF436 ZNF438 ZNF445 ZNF469 ZNF496 ZNF536 ZNF618 ZNF681 ZNF703 ZNF706 ZNF710 ZNF746 ZNF775 ZNF90 ZSCAN20 ZXDC

Column: mmc5.xlsx-SupData4_TF_-log10Padj-Data_S4_-log10_adjusted_P_values_for_TF_motifs_by_cell_type_Related_to_Figure_3
Caption: predict which transcription factors (TFs) might be active in each cell type (Figure 3A; **Data S4**)  Data S4. −log10-adjusted p values for TF motifs by cell type, related to Figure 3
Genes (795): AHR AHRR AIRE ALX1 ALX3 ALX4 AP5Z1 AR ARID2 ARID3A ARID3B ARID3C ARID5A ARID5B ARNT ARNT2 ARX ASCL1 ASCL2 ATF1 ATF2 ATF3 ATF4 ATF5 ATF6 ATF6B ATF7 ATOH1 ATOH7 ATOH8 BACH1 BACH2 BARHL1 BARHL2 BARX1 BARX2 BATF BATF3 BBX BCL11A BCL11B BCL6 BCL6B BHLHA15 BHLHE22 BHLHE23 BHLHE40 BHLHE41 BMAL1 BMAL2 BPTF BRCA1 BSX CBFB CDC5L CDX1 CDX2 CDX4 CEBPA CEBPB CEBPD CEBPE CEBPG CEBPZ CENPB CIC CLOCK CPEB1 CREB1 CREB3 CREB3L1 CREB3L2 CREB3L3 CREB3L4 CREB5 CREM CRX CTCF CTCFL CUX1 CUX2 CXXC1 DBP DBX2 DDIT3 DLX1 DLX2 DLX3 DLX4 DLX5 DLX6 DMBX1 DMRT1 DMRT2 DMRT3 DMRTA2 DMRTC2 DNMT1 DPRX DRGX DUX1 DUX3 DUX4 DUXA E2F1 E2F2 E2F3 E2F4 E2F5 E2F6 E2F7 E2F8 E4F1 EBF1 EGR1 EGR2 EGR3 EGR4 EHF ELF1 ELF2 ELF3 ELF4 ELF5 ELK1 ELK3 ELK4 EMX1 EMX2 EN1 EN2 ENO1 EOMES EP300 EPAS1 ERF ERG ESR1 ESR2 ESRRA ESRRB ESRRG ESX1 ETS1 ETS2 ETV1 ETV2 ETV3 ETV4 ETV5 ETV6 ETV7 EVX1 EVX2 FERD3L FEV FEZF1 FEZF2 FIGLA FLI1 FOS FOSB FOSL1 FOSL2 FOXA1 FOXA2 FOXA3 FOXB1 FOXB2 FOXC1 FOXC2 FOXD1 FOXD2 FOXD3 FOXD4 FOXD4L1 FOXD4L3 FOXD4L4 FOXD4L5 FOXD4L6 FOXE1 FOXE3 FOXF1 FOXF2 FOXG1 FOXH1 FOXI1 FOXI2 FOXJ1 FOXJ2 FOXJ3 FOXK1 FOXK2 FOXL1 FOXL2 FOXM1 FOXN2 FOXN3 FOXO1 FOXO3 FOXO4 FOXO6 FOXP1 FOXP2 FOXP3 FOXP4 FOXQ1 FOXS1 FUBP1 GABPA GATA1 GATA2 GATA3 GATA4 GATA5 GATA6 GBX1 GBX2 GCM1 GCM2 GFI1 GFI1B GLI1 GLI2 GLI3 GLIS1 GLIS2 GLIS3 GMEB1 GMEB2 GRHL1 GSC GSC2 GSX1 GSX2 HAND1 HAND2 HBP1 HDX HES1 HES2 HES4 HES5 HES7 HESX1 HEY1 HEY2 HEYL HHEX HIC1 HIC2 HIF1A HINFP HIVEP1 HIVEP2 HIVEP3 HLF HLTF HLX HMBOX1 HMG20B HMGA1 HMGA2 HMX1 HMX2 HMX3 HNF1A HNF1B HNF4A HNF4G HOMEZ HOXA1 HOXA11 HOXA13 HOXA2 HOXA3 HOXA4 HOXA5 HOXA6 HOXA7 HOXA9 HOXB1 HOXB13 HOXB2 HOXB3 HOXB4 HOXB5 HOXB6 HOXB7 HOXB8 HOXB9 HOXC10 HOXC11 HOXC12 HOXC13 HOXC5 HOXC6 HOXC8 HOXC9 HOXD1 HOXD10 HOXD11 HOXD12 HOXD13 HOXD3 HOXD4 HOXD8 HOXD9 HSF1 HSF2 HSF4 HSFY1 HSFY2 ID1 ID2 ID3 ID4 IKZF1 IKZF4 INSM1 IRF1 IRF2 IRF3 IRF4 IRF5 IRF6 IRF7 IRF8 IRF9 IRX1 IRX2 IRX3 IRX4 IRX5 IRX6 ISL1 ISL2 ISX JDP2 JUN JUNB JUND KDM2B KLF1 KLF10 KLF11 KLF12 KLF13 KLF14 KLF15 KLF16 KLF2 KLF3 KLF4 KLF5 KLF6 KLF7 KLF8 KLF9 KMT2A LBX1 LBX2 LCOR LEF1 LHX1 LHX2 LHX3 LHX4 LHX5 LHX6 LHX8 LHX9 LIN54 LMO2 LMX1A LMX1B LYL1 MAF MAFA MAFB MAFF MAFG MAFK MAX MAZ MBD2 MECOM MECP2 MEF2A MEF2B MEF2C MEF2D MEIS1 MEIS2 MEIS3 MEOX1 MEOX2 MESP1 MESP2 MGA MITF MIXL1 MLX MLXIP MLXIPL MNT MNX1 MSC MSX1 MSX2 MTF1 MXI1 MYB MYBL1 MYBL2 MYC MYCL MYCN MYF5 MYF6 MYOD1 MYOG MYPOP MYRF MZF1 NAIF1 NANOG NANOGP8 NEUROD1 NEUROD2 NEUROD4 NEUROD6 NEUROG1 NEUROG2 NEUROG3 NFAT5 NFATC1 NFATC2 NFATC3 NFATC4 NFE2 NFE2L1 NFE2L2 NFE2L3 NFIA NFIB NFIC NFIL3 NFIX NFKB1 NFKB2 NFYA NFYB NFYC NHLH1 NHLH2 NKX1-2 NOBOX NOTO NPAS1 NPAS2 NPAS3 NPAS4 NR0B1 NR1D1 NR1D2 NR1H2 NR1H3 NR1H4 NR1I2 NR1I3 NR2C1 NR2C2 NR2E1 NR2E3 NR2F1 NR2F2 NR2F6 NR3C1 NR3C2 NR4A1 NR4A2 NR4A3 NR5A1 NR5A2 NR6A1 NRF1 NRL OLIG1 OLIG2 OLIG3 ONECUT1 ONECUT2 ONECUT3 OSR1 OSR2 OTP OTX1 OTX2 OVOL1 PATZ1 PAX1 PAX2 PAX3 PAX4 PAX5 PAX6 PAX7 PAX8 PAX9 PBX1 PBX2 PBX3 PBX4 PDX1 PGR PHOX2A PHOX2B PITX1 PITX2 PITX3 PKNOX1 PKNOX2 PLAG1 PLAGL1 POU1F1 POU2F1 POU2F2 POU2F3 POU3F1 POU3F2 POU3F3 POU3F4 POU4F1 POU4F2 POU4F3 POU5F1 POU5F1B POU6F1 POU6F2 PPARA PPARD PPARG PRDM1 PRDM16 PRDM4 PROP1 PROX1 PRRX1 PRRX2 PTF1A PURA RARA RARB RARG RAX RAX2 RBPJ REL RELA RELB REST RFX1 RFX2 RFX3 RFX4 RFX5 RFX6 RFX7 RFX8 RHOXF1 RORA RORB RORC RREB1 RUNX1 RUNX2 RUNX3 RXRA RXRB RXRG SCRT1 SCRT2 SCX SHOX SHOX2 SIM1 SIM2 SIX1 SIX2 SIX3 SIX4 SIX5 SIX6 SMAD1 SMAD2 SMAD3 SMAD4 SMAD5 SMAD9 SMARCC1 SMARCC2 SNAI1 SNAI2 SNAI3 SOHLH2 SOX1 SOX10 SOX11 SOX12 SOX13 SOX14 SOX15 SOX17 SOX18 SOX2 SOX21 SOX3 SOX30 SOX4 SOX5 SOX6 SOX7 SOX8 SOX9 SP1 SP2 SP3 SP4 SP5 SP6 SP7 SP8 SP9 SPDEF SPI1 SPIB SPIC SPZ1 SREBF1 SREBF2 SRF SRY STAT1 STAT2 STAT3 STAT4 STAT5A STAT5B STAT6 TAL1 TAL2 TBP TBPL2 TBR1 TBX1 TBX10 TBX15 TBX18 TBX19 TBX2 TBX20 TBX21 TBX22 TBX3 TBX4 TBX5 TBXT TCF12 TCF15 TCF21 TCF23 TCF3 TCF4 TCF7 TCF7L1 TCF7L2 TCFL5 TEAD1 TEAD3 TEAD4 TEF TERF2 TET1 TFAP2A TFAP2B TFAP2C TFAP2D TFAP2E TFAP4 TFCP2 TFCP2L1 TFDP1 TFDP2 TFDP3 TFE3 TFEB TFEC TGIF1 TGIF2 TGIF2LX TGIF2LY THAP1 THAP12 THRA THRB TLX1 TLX2 TLX3 TOPORS TP53 TP63 TP73 TWIST1 TWIST2 UBP1 UNCX USF1 USF2 VAX1 VAX2 VDR VENTX VSX1 VSX2 VTN WT1 XBP1 YBX1 YBX2 YBX3 YY1 YY2 ZBED1 ZBTB1 ZBTB12 ZBTB14 ZBTB18 ZBTB3 ZBTB33 ZBTB4 ZBTB42 ZBTB47 ZBTB49 ZBTB6 ZBTB7A ZBTB7B ZBTB7C ZEB1 ZFHX2 ZFHX3 ZFP42 ZFX ZFY ZHX1 ZIC1 ZIC2 ZIC3 ZIC4 ZIC5 ZKSCAN1 ZKSCAN3 ZKSCAN4 ZNF143 ZNF148 ZNF202 ZNF219 ZNF232 ZNF263 ZNF274 ZNF281 ZNF282 ZNF32 ZNF333 ZNF35 ZNF350 ZNF354C ZNF384 ZNF410 ZNF423 ZNF524 ZNF589 ZNF652 ZNF683 ZNF691 ZNF713 ZNF740 ZNF75A ZNF75D ZNF76 ZNF784 ZSCAN10 ZSCAN16 ZSCAN26 ZSCAN4
